Paper: PMC6197104
Source: Rummagene, which extracts columns of genes from supplementary tables. Genes are given as human symbols even where the study used another organism, and not in the table's order.

Column: tfsr-2-1333203.nxml--Gene_name
Caption: and calcium channels associated with BrS. The currently reported BrS-related genes are illustrated in **Table 3**  Reported gene associated with BrSFGF12GPD1-LHEY2PKP2RANGRFSCN1BSCN2BSCN3BSCN5ASCN10ASLMAPCACNA1CCACNB2bCACNA2D1TRPM4ABCC9KCND3KCNE3KCNE5KCNH2KCNJ8SEMA3AHCN4
Genes (22): SCN5A TRPM4 RANGRF SCN2B SCN10A HCN4 GPD1L PKP2 SLMAP HEY2 SEMA3A KCND3 KCNH2 CACNA2D1 SCN1B SCN3B KCNE5 CACNA1C FGF12 KCNJ8 ABCC9 KCNE3
